Paper: PMC10846745
Source: Rummagene, which extracts columns of genes from supplementary tables. Genes are given as human symbols even where the study used another organism, and not in the table's order.

Column: pgen.1010929.s002.pdf-0-Gene
Genes (20): RIN3, TMEM139, ADAM10, SORL1, REX1BD, USP6, TSPAN14, CD33, NGFR, MEX3B, SPI1, USP6NL, CTSH, PICALM, C14orf93, ABCA7, ADAMTS4, BIN1, TNFRSF21, CASS4
